Paper: PMC6317947
Gene lists read by software from the paper's tables and supplementary files (Rummagene). Names were converted to human gene symbols, whatever the organism studied; row order is not kept.

Column: CAS-110-180-s007.xls-Sheet1-Unnamed_1
Caption: gene expression. We successively detected 17 genes whose expression was upregulated more than 5‐fold (**Table S3**)  Click here for additional data file
Genes (17): ITM2A, SYBU, FGFR2, KCND3, ANO2, KANK4, FRMPD4, KRT4, TNNC1, NALCN, JPH1, NALF1, PSG8, KCNB1, CYP26A1, VSTM1, ASNS

Column: CAS-110-180-s005.xls-Sheet1-Unnamed_1
Caption: used as an internal control. The primers used in this study are described in **Table S1**  Click here for additional data file
Genes (19): MGST2, KRT4, NKD2, KCND3, GAPDH, PBX1, RASSF2, NALF1, ABRACL, MAPRE2, COLEC12, IFI27, ACTA2, ITM2A, PXDN, LAMA1, FGFR2, JPH1, JAG1

Column: CAS-110-180-s008.xls-Sheet1-Unnamed_2
Caption: than 5‐fold (Table S3) and 77 genes whose expression was downregulated less than 0.2‐fold (**Table S4**)  Click here for additional data file
Genes (77): SNAP25, IFI27, MAFB, SLC12A7, POPDC3, ARAP3, ACTA2, PCDH7, RRAGD, TOX2, POPDC1, PXDN, TMEM98, THBD, CPE, COL4A4, STOM, RTL5, GLIPR2, CD302, TP53I11, TM4SF1, ENDOD1, OLFM1, EDN1, COL5A1, MAP3K5, JAG1, WIPI1, LYPD1, QPRT, GBP3, FSCN1, FRAS1, PMEPA1, NKD2, CHN1, PNMA2, COL3A1, COLEC12, PKDCC, SLC35F2, OSBPL10, DCN, EDIL3, RASSF2, GRB10, CAVIN3, LOXL1, SULF2, GPRC5C, TRPV2, MOXD1, DAB2, IGFBP2, FOXS1, S1PR3, SP5, ACTG2, LBH, IFI44, LAMA1, TPPP, ABRACL, HLA-B, MGST2, ADGRG1, MAPRE2, PBX1, SPOCK1, CFI, CNRIP1, PRXL2A, CLDN11, NPPB, FBXL7, ULBP2
